Paper: PMC11476324
Source: Rummagene, which extracts columns of genes from supplementary tables. Genes are given as human symbols even where the study used another organism, and not in the table's order.

Column: cancers-16-03268.nxml-Table_1-Unnamed_0
Genes (7): BRAF, BRCA1, BRCA2, KRAS, NRAS, TBCE, TP53
